Paper: PMC7617062
Source: Rummagene, which extracts columns of genes from supplementary tables. Genes are given as human symbols even where the study used another organism, and not in the table's order.

Column: EMS82765.nxml-Table_1-Cytokine
Genes (7): CRP IL10 IL13 IL17A IL4 IL5 IL6
